Paper: PMC5699827 (part 1 of 2)
Source: Rummagene, which extracts columns of genes from supplementary tables. Genes are given as human symbols even where the study used another organism, and not in the table's order.

Column: pgen.1007087.s011.xlsx-GISTIC-Unnamed_4
Caption: regions of the genome associated with common copy number gain and loss (S4 Fig, **S6 Table**)  Significant focal copy number perturbations called by GISTIC 2.0.(XLSX)  Click here for additional data file
Genes (372): PLEKHA3, AKAP9, CDH7, RB1CC1, CCDC144A, KIR2DL3, ERCC5, ANKRD30A, HEATR6, SUCO, NBPF14, GOLGA3, HDAC2, TARP, TPR, ERV3-1, UCHL3, C2CD5, OR2T34, FBXW10, LMBRD1, CCDC73, LCORL, FAM135A, CCND1, SLC30A9, EXOSC6, CDK1, RXRA, ANAPC1, HOOK1, FCGR3B, SYCP1, KANSL1L, TMEM26, TNFRSF13B, PDE5A, LCE2D, SNX16, SIX6, RNF17, TAS2R43, TXNDC5, MUC5B, CCDC178, PARPBP, TTK, SULT1A3, SYCP2, COL18A1, C18orf54, MAP4K5, CALB1, WASHC4, CFHR1, OR52N1, NFKB2, FRMPD2, CES1, TEX15, CCZ1B, ETV5, BMP2K, HRNR, SLCO1A2, CNOT4, C1D, SCN1A, COL4A2, FOXD3, AHCY, GOLGA6C, PTER, FCGR1A, OR4P4, JAK2, CDC27, ADCY9, CLDN20, ATP1B2, POSTN, MYO6, TNFRSF10D, ATP8A2, CAPS2, TLK1, CNTNAP3B, FUCA2, AP1AR, FAM76B, ASCC3, MLPH, BCR, TOP1, SNX13, MYO16, RGPD3, SLC25A40, MPV17L, RHD, PPIAL4D, TLL1, SIRPB1, SMG1, SLCO1B1, ZNF286A, COL21A1, HSF2BP, KLRB1, EEA1, CNTLN, ETAA1, RCHY1, ADGRL3, ATG3, PCBP1, ATP12A, CLGN, ECT2L, NOMO1, MINDY3, LGALS9B, ESF1, DIAPH3, SLC38A2, ZNF557, ZNF138, MAB21L1, ZNF680, UNC79, TBC1D3F, ATF4, UGT2B15, UGT2B10, VWA8, ODF2L, HGF, BLTP1, LRBA, CRIP1, CA12, KLHL29, TRIM23, UFL1, GSTT1, HSPA4L, RALGAPA1, HYDIN, EFNB2, IRF4, LILRA3, AP1B1, PDPR, SULT1E1, NAV3, KHDRBS2, RAB8A, NEK1, PPP4R4, LRRIQ1, AP1M1, RB1, UTRN, CLEC18C, MIPEP, SP100, DEPDC1, OR3A2, DHRS4, GLS, FBXO8, CDKN2C, SOS1, ZNF595, FAM153A, INTS4, LRP1B, SMN1, HFM1, GFI1, SLF1, TC2N, CCDC88A, BMP6, GALNT13, FER, GPHRA, FAM86B1, OR4K5, BMP3, KIR2DL1, RRP7A, EPHA5, CCDC7, KIR2DS4, FSIP2, CEP128, NKX3-2, USP15, GBP3, MECOM, BTNL3, FAM167A, WRN, DYNC2H1, FANCL, NBPF11, SMCHD1, DGKH, PPIAL4A, SOX1, ANGPTL3, CCDC91, UBE2D3, DEFB110, TPP2, PMCH, GLCCI1, NTS, AHNAK2, RGS2, BMI1, CDH8, BTBD7, CATSPERT, PRKACB, FKBP3, LAMA4, ARFGEF1, RBM26, FPGT, SLC4A4, ZNF248, AMY1A, ANKRD20A1, RIPK2, PLEKHA5, SRSF10, ATRNL1, CLEC6A, CDK11B, SAMHD1, PCDHA9, EXOC5, CCSER1, NFXL1, RGS5, EXT1, UNC93B1, CEP290, FUBP1, OR11H2, DACH1, GSTM1, USP40, EFR3A, DNAH9, SPATA31A7, TWF1, ISLR2, ARHGEF7, ARHGAP11A, SLC17A6, ACLY, TRAF3, CACNA2D1, PRB1, ARHGAP5, ZNF451, VSNL1, SGO2, KIF21A, VPS13B, FAR1, UGGT2, PRAMEF5, HECTD2, GABRG1, RANBP2, WDR17, PLCL1, AHI1, KIR2DL4, PLCB1, PRSS1, ZNG1F, TRIB1, SPAG11B, ZNF678, PTPRK, MDGA2, PPP1R3D, GPHN, EVI2A, SP3, RIMS2, MNAT1, CACNA1C, PDE4DIP, PRSS2, FBXO25, CDCA2, SWT1, CDKN2A, EPYC, PHIP, GLG1, ABCE1, BRCA2, CSMD1, SPRY2, CRISP1, GRIA2, PSG9, RCBTB2, SOHLH2, VPS54, MAN1A2, MYCBP2, PPFIA2, TBC1D19, TNFSF13B, ASPA, KIF20B, AREL1, ANKRD12, UFM1, LMO7, GALC, PKHD1L1, RASA4, PSPC1, FRY, MTTP, MYBL1, CHD9, FCGBP, AZI2, ADA, BCO1, ZNF267, LRRK2, MPRIP, ANKRD36, TAF2, KTN1, ADGRB3, SPAG17, ARAP2, ACOT2, RCC1L, TRDN, LAMA2, PURA, FOXO3, CNGB3, PAPOLA, PCDH9, HSPH1, ZMYM4, CKAP2, MICU2, MGAM, KLRC2, FIP1L1, SLC24A3, COMMD4, GCA, CENPE, MAPK8, ESD, ABCA10

Column: pgen.1007087.s011.xlsx-GISTIC-Unnamed_5
Genes (195): RAB28, EXOSC6, PRPF39, ZNF117, DEFB103B, RSPH10B, FOXD4L1, PPIAL4F, ARHGAP22, SYCP2, DEFB131A, CASTOR2, TENT5C, TRMT1L, AMY1B, ATP2A3, ABCA5, PEX3, ANKRD30BL, GOLGA8A, COL24A1, LPAR6, PDPK1, DPYD, KLF2, TMC7, BTNL8, FGF4, ADAM32, NFAT5, ARGLU1, CDK11B, TBC1D32, ETNK1, TRMT10A, SLC35G5, TRMT5, HNRNPA1L2, GOLGA6D, SENP6, GOLGA6L6, KRTAP5-11, TUSC3, AP5M1, PCDH15, KRABD5, FREM2, OLA1, TAS2R30, ANKRD30A, MRC1, LACC1, MAFB, R3HDM1, OR2T10, INSL6, CPNE8, SIRPG, NEDD1, GOLGA6C, SLCO1B1, PPIAL4A, CCDC169, ANKRD10, LMNTD1, ZNF718, ANKRD30B, TFPI, SHBG, PPWD1, LCE3A, ANO5, ZCWPW2, AP1M1, CRIP2, EVI5, UBE2D2, SPDYE1, RAD51AP2, MTX2, POLR2J3, TNFRSF13B, KIR2DL3, SP140, LRATD2, NEXN, DHRS4L2, MMP23B, FUT8, USP3, SPATA13, ATP6V0A1, TFB1M, KIAA1586, ADGRL2, XYLT1, DOCK7, TMEM121, RSPO3, ECM1, DGCR6, C2orf42, TVP23B, COMMD6, TCAF2, NUF2, UNC79, GSTM5, ANGPTL3, MINDY3, C14orf39, CFHR4, RUNDC3B, GATB, ARHGEF7, OR1D4, BOLL, EWSR1, ANTXR2, FAF1, ETAA1, LRRC7, RB1, LILRA5, ZNF596, COMMD3, ATP5ME, BLOC1S5, ATP5MC3, KIR2DS4, CCND2, FOXG1, CDH13, MBD3L2, CLDN11, UCHL5, CD40, DYNAP, OR11H2, ASIP, OR52N5, KIR3DL1, THAP6, CLEC4D, CSNK1E, CDKN2B, PRSS2, COX8C, DUSP22, LMBRD2, PARPBP, NBPF9, NBPF11, CREBBP, KIAA0825, PXMP2, ACR, BIVM, GSTT4, MMS22L, DEFB113, ARMC2, MYC, DEFB4A, SCOC, PNRC2, NDUFS6, PRAMEF6, PKD1L2, SMN2, CYLD, NBEA, UGT2B17, PCDHA11, LRRIQ3, EVI2B, LTO1, SLX1B, ERI2, OR4C11, MAB21L2, IL6, TIFA, CLEC18B, ABHD13, RIOX1, DEFB110, GDAP2, POTEG, CFAP299, SI, MGAT4C, LUM, ZNF107, NOD2

Column: pgen.1007087.s011.xlsx-GISTIC-Unnamed_8
Genes (41): OR14I1, PDGFB, DBNDD1, H2BC18, COMMD3-BMI1, FGFR3, HSH2D, ACAT1, FOXM1, DEFB104B, FAM86B2, P2RX1, CNP, MYC, CPT1B, POLR2F, BGLAP, SPATA31A6, MBD3L3, KCNS1, SLC23A1, ADSS2, SLC9A3, PPIAL4C, POTEM, OR4N2, POTED, APOA4, GPER1, DEFB104A, AIF1, NUP42, PCDHA7, GNB1, ADAMTSL4, ABL1, G2E3, AMY2B, APOA1, ATP5F1D, EPS15L1

Column: pgen.1007087.s011.xlsx-GISTIC-Unnamed_9
Genes (37): SOX10, PCDHA6, MZB1, CHML, ATP6V1G2, SEC62, OR2T27, TYMP, POU5F1B, ACRV1, FAM86B2, NDUFA9, TMEM121, DEFB105A, ACP5, SCNN1D, GAK, CSF3, TRA2A, AZU1, ADGRB1, APOA4, OR4K2, LFNG, TERT, ABO, RPL3, SPAG11A, APOC3, CKS1B, MMP9, ACTN3, COL11A1, CIB3, HSH2D, GOLPH3L, P2RX5

Column: pgen.1007087.s011.xlsx-GISTIC-Unnamed_10
Genes (39): ABAT, TOMM7, LYST, GAST, PAIP2, RERE, GPR160, OR2T35, CLK2, DEFB106A, UBE2G1, MAPK11, ASS1, TNFRSF4, CDKN2D, ARCN1, CIB3, CDH4, POTEG, PCDHA5, S1PR1, PLA2G6, SULT1A4, HCN2, CFB, CALR3, CYC1, TEDC1, BIRC2, ADAR, NINJ2, TRIP13, APOC3, FAM25G, NUDT1, MYBL2, PPIAL4A, GRK2, IDUA

Column: pgen.1007087.s011.xlsx-GISTIC-Unnamed_11
Genes (41): ARCN1, C8G, RAD52, CA6, KAT2A, C2, BGLAP, EXTL2, FAM25G, ALDH3B1, PDGFA, SLX1A, BSG, GALR3, MMP23B, MAPK12, ACAN, SERF1B, AKT1, ATM, PCDHA4, TRPV1, CHRNA4, LETM1, BIRC3, CXXC5, PPIAL4C, KLHL7, CYP11B1, SYNGR1, CRABP2, OR11H12, DEFB107A, MYNN, CHRM3, CNN1, ABCA3, CDH4, PI3, PDCD6, GSDMC

Column: pgen.1007087.s011.xlsx-GISTIC-Unnamed_12
Genes (34): PMS2, PICK1, CYP11B2, BOLA2, C4A, FXYD2, VCAM1, OR1E2, PSD2, MYL5, CKB, SBF1, SLC12A7, DNM2, PLTP, CACNA1B, CHRNA4, ALDH3B2, MMP23B, HYCC1, FH, COL9A3, ALDH1A3, PCDHA3, SLC7A14, CDK11B, CD1A, EFNA1, APLP2, ADCY9, CIRBP, OR4Q3, HCRT, KDM5A

Column: pgen.1007087.s011.xlsx-GISTIC-Unnamed_13
Genes (33): TNFRSF18, ARL2, APOA1, C4B, PCDHA2, CTSA, EFNA3, CNN2, ENTPD2, EEF1D, SLC6A13, GTPBP1, CD1B, CYSTM1, ARHGDIG, LRRC31, DFFB, DIO3, GNG4, CXCR5, COL9A3, DNMT1, PPP6R2, PDE6B, ZZEF1, EEF1A2, TPPP, CCDC126, HSD17B1, PRKAR1B, DPH5, OR4M1, ANPEP

Column: pgen.1007087.s011.xlsx-GISTIC-Unnamed_14
Genes (35): ZNF141, PCDHA1, DEFB103A, DVL1, DYNC1H1, CEL, NPBWR2, APOA4, IGFBP4, RAC1, SPATA24, APOBEC3B, BAD, CBL, MALSU1, EEF1A2, DDR1, ISG15, CD1C, PHC3, EXOC3, TEAD4, ATP6V0C, PRMT6, GLI4, SDC4, SHPK, ELAVL3, CSNK1G2, EFNA4, JOSD1, HNRNPU, POTEM, BLM, ZBED4

Column: pgen.1007087.s011.xlsx-GISTIC-Unnamed_15
Genes (30): SLC35E2B, BNC1, NPBWR2, EPOR, MEGF6, TULP3, CD3D, CD1D, SEMG1, JUP, CCNF, BOLA2B, KCNK1, RNPC3, SLBP, SCO2, APOC3, TAX1BP3, JOSD1, ACTRT3, EIF5, BBS1, FSCN1, GML, CFD, KCNQ2, CDSN, FDPS, DNAL4, DNAJC18

Column: pgen.1007087.s011.xlsx-GISTIC-Unnamed_16
Genes (30): RABL2B, COL5A1, CHD2, GPR20, EML1, DNAL4, ZNF12, ARID3A, CD1E, FAM221A, GBA1, ARCN1, STING1, MAEA, SEMG2, ENO1, ANKFY1, CLIC1, FGF23, CD3E, KCNQ2, LGALS8, CLCN7, IRX4, LRRC34, DDX17, KRT9, SSU72, LAMA5, ICAM1

Column: pgen.1007087.s011.xlsx-GISTIC-Unnamed_17
Genes (34): FAM90A7, KRT10, DYRK4, ICAM3, SRSF6, PCGF3, CD5L, CD3G, MRPL49, ATF6B, MYT1, LAMA5, SPATA31A5, TAB1, SDF4, EFNA2, HSP90AA1, NCBP3, KDELR3, GPT, CREBBP, ATM, PROB1, OLFM3, DBH, CEP72, SULT1A4, ACTA1, GABRD, LRRIQ4, MLC1, AIMP2, FES, MTR

Column: pgen.1007087.s011.xlsx-GISTIC-Unnamed_18
Genes (35): EMC6, ECI1, CRYAB, GNB1, ICAM4, HDGF, MXRA8, GRINA, IDH2, ZNHIT2, SPON2, KRT12, CNTNAP3B, FAM90A8, MAFK, DDX17, SARDH, NID1, CHEK1, AKAP3, FXYD2, MYT1, KLC1, DMC1, IGIP, AHRR, MAPK8IP2, CHRNB2, SAMD7, SLPI, CSNK2B, ELANE, ACTN2, SLC30A7, NTSR1

Column: pgen.1007087.s011.xlsx-GISTIC-Unnamed_19
Genes (31): ZBTB48, DNASE1, TACC3, INTS11, GAMT, HSF1, CYP21A2, CXCR5, CKS1B, FCN1, ADORA1, LMNA, OPRL1, RAD51AP1, MRPL36, MAD1L1, ILF3, RGS7, HASPIN, MARK3, IGF1R, ECSCR, STK4, KRT13, MYRF, PLXNB2, KDELR3, GCAT, FAM90A18, DDX6, NTSR1

Column: pgen.1007087.s011.xlsx-GISTIC-Unnamed_20
Genes (31): OPRL1, BRD1, CPLX1, AADAC, RYR2, FAM90A9, FCN2, C1orf159, MEF2D, TSPAN9, PARP1, CLK2, ISG20, DMC1, PPP2R5C, BRD9, TNNC2, EIF3B, GNG7, TMEM258, DDX10, TNFRSF9, CAMKK1, CASP1, PSMA7, LY6E, DPAGT1, CBX6, DNASE1L2, LDLR, KRT14

Column: pgen.1007087.s011.xlsx-GISTIC-Unnamed_21
Genes (32): CBX6, KRT15, SLC26A1, NPTXR, ACP3, ADSS2, PSMA7, CASP4, MKNK2, FUT7, ETS1, FAM90A10, SPATA22, PTK6, E4F1, PEX10, LY6H, ERC1, MTX1, DXO, DAGLA, TARBP1, MOK, YWHAB, P2RY11, CRABP2, DLAT, MAN2A2, CYTH3, IRX1, AURKAIP1, TBC1D22A

Column: pgen.1007087.s011.xlsx-GISTIC-Unnamed_22
Genes (31): EMP2, GPX4, AP5Z1, MRPL20, FLI1, TNFAIP2, CASP5, AGT, MEF2A, KRT16, TONSL, MUC1, RPS21, ACTL6A, FGFRL1, PTK6, NPTXR, SLC16A8, TBCE, EFNA1, TAFA5, ZDHHC11, RAPGEF1, PIK3CD, PDE4A, CAPN1, DPAGT1, DEFB107B, GNL1, CYB5D2, GALNT8

Column: pgen.1007087.s011.xlsx-GISTIC-Unnamed_23
Genes (32): KDELR2, DEFB104B, GTF2H4, EFNA3, TRAF3, DRD2, SRMS, PLEC, GRIN1, MAFF, ITFG2, RPS21, TRPV3, GADD45B, SLC37A4, CBX7, CD5, NCAPH2, GPR137B, PIN1, ATAD3A, PKLR, PRKCZ, GFER, CBL, NCOA3, KRT17, ARF1, LPCAT1, MFGE8, ADCY5, PIGG

Column: pgen.1007087.s011.xlsx-GISTIC-Unnamed_24
Genes (32): SLC16A8, GRIK4, VRK1, DEFB106B, RPL22, CLPTM1L, TAF4, ATF3, ZNF124, KRT19, MOV10L1, PRMT8, CBY1, CD6, ADAP1, UVSSA, FDX1, CD3D, SRMS, EFNA4, HES4, HLA-A, ADPRH, GRIN2A, PRKCSH, MATN4, PRCC, LCN1, NMB, PTK2, OAZ1, SPNS3

Column: pgen.1007087.s011.xlsx-GISTIC-Unnamed_25
Genes (30): WARS1, AGTR1, MAFF, TAF4, CD3E, SUN2, SLC37A4, SMARCA4, TCEA2, NKD2, DEFB105B, MIOX, SCNN1D, ETV3, MS4A1, HAGH, PALM, PARP11, HLA-B, NTRK3, NOTCH1, KRT31, RPL8, H2AX, CCN5, IQCE, ATP2B4, RIT1, VWA1, KMO

Column: pgen.1007087.s011.xlsx-GISTIC-Unnamed_26
Genes (31): HBA1, ICAM5, POLR2E, ACOT8, FERRY3, GRIK4, AHSG, CBY1, SLC49A3, TCEA2, CD3G, KRT32, EXO1, TMEM184B, SKI, TPD52L2, HMBS, XRCC3, HLA-C, SHC1, DEFB109B, NADK, FDPS, PAEP, PANX2, CFL1, GFUS, SUN1, ABCF1, AVPR1B, FURIN

Column: pgen.1007087.s011.xlsx-GISTIC-Unnamed_27
Genes (32): FAM90A14, HBA2, WIPI2, HLA-DQA1, H2AX, TPD52L2, YY1, GGPS1, ACAT2, C4BPA, SSR2, SUN2, KRT33A, TIGAR, TNFRSF6B, SLC2A5, CHKA, TYK2, GBA1, CHEK1, PTGDS, CPTP, POLRMT, ZNF7, CERK, EIF3L, SGK2, PCSK6, TMEM175, APOD, HSPA8, CCDC127

Column: pgen.1007087.s011.xlsx-GISTIC-Unnamed_28
Genes (30): ZNF69, CCNL2, KRT33B, DLK1, OSBPL2, TP73, HMBS, SPAG11A, C4BPB, PLEKHG4B, TOMM22, CHRM1, WNK1, ATP1B3, ALG12, PDE8A, WFDC2, ZNF16, TNFRSF6B, RALGDS, TMEM184B, PRTN3, INTS1, HTR3A, TOMM20, CRISP1, HLA-DQA2, CRYAB, THBS3, HBM

Column: pgen.1007087.s011.xlsx-GISTIC-Unnamed_29
Genes (29): RPL7A, HSPA8, ZNF121, BAIAP2L2, PLIN1, EIF2AK1, TNFRSF4, CCNK, HBQ1, CCT3, CEP170, ARFGEF2, PTBP1, TAS1R3, CACNA1S, IL10RA, PSCA, ARFRP1, DDX6, AGER, TMEM129, ATR, KRT34, CRELD2, COX8A, HDGF, ADIPOR2, HLA-DQB1, OSBPL2

Column: pgen.1007087.s011.xlsx-GISTIC-Unnamed_30
Genes (32): BCHE, LY6D, ATAD3B, WNT5B, RXRA, SNX8, BAG5, RGS19, SPINT3, KRT35, C22orf23, FAM90A19, AIF1, APOBEC3C, CST6, ZNF595, STT3A, ARFRP1, IFI16, HLA-DRA, ADM2, AKT3, RPS15, DAP3, DDX10, IRX2, MMP23B, HBZ, CAPN2, HSPB2, POLG, ZNF177

Column: pgen.1007087.s011.xlsx-GISTIC-Unnamed_31
Genes (30): TRABD, EIF3G, MRM2, FAM53A, MIEF1, DLAT, TOMM34, BCL6, SGTA, TCFL5, RHNO1, CFAP74, ADAM15, IL6R, HMOX2, RGS19, ADAMTS16, HTR3A, MICALL1, CTSW, CD34, ZBTB18, MMP23B, JRK, KCNJ1, HLA-DRB1, SNAPC4, NAGLU, RLBP1, ATP5MJ

Column: pgen.1007087.s011.xlsx-GISTIC-Unnamed_32
Genes (31): SH3GL3, TOMM22, IL10RA, DPAGT1, DGAT1, SDCCAG8, KCNJ5, TCFL5, CENPF, ARHGEF2, HLA-DRB5, CDC42BPB, STK11, AMD1, BDH1, KCNAB2, SELENOO, ZNF721, ILF2, ZNF705G, IGFALS, ANKRD54, SURF1, PSMD3, ACAP3, S1PR2, ADRM1, SERINC3, NRIP2, GET4, DDB1

Column: pgen.1007087.s011.xlsx-GISTIC-Unnamed_33
Genes (30): APOBEC3G, TECPR2, SNRPA1, UBE2C, CCDC77, RBM34, SLC6A19, VWA5A, DRD2, TCF3, MEFV, CHI3L1, ADRM1, EEF1G, INSRR, ZNF718, SLC25A44, UBE2J2, RAB3D, APOBEC3A, FOXL2, TNFRSF25, OGFR, SURF2, RAB5C, CCZ1, IL18, ARG1, HDAC10, GPAA1

Column: pgen.1007087.s011.xlsx-GISTIC-Unnamed_34
Genes (28): BAIAP2L2, PKIG, ATP6V1G2, THOP1, OGFR, OPN3, MCAM, SIVA1, MARK2, TNFRSF14, SCAMP3, SHANK3, CHIT1, KEAP1, PUSL1, IVL, DIDO1, ETS1, HLA-E, NR2F2, CIITA, CASR, VWA5A, SURF4, FOXH1, RARA, RNF216, CRACR2A

Column: pgen.1007087.s011.xlsx-GISTIC-Unnamed_35
Genes (30): CYP46A1, CHML, SF3A2, RECQL4, ESRRA, MCAM, TNFRSF18, MED22, CACNA2D4, SLC6A18, ST8SIA2, SMARCE1, RNF212, DEFB4B, AP1M2, CD80, MPG, KCNN3, ZNF853, TRIM58, RPS19BP1, RBPJL, DIDO1, HRH3, FDX1, ADGRB3, TUBGCP6, HFE, KMT2A, B3GALT6

Column: pgen.1007087.s011.xlsx-GISTIC-Unnamed_36
Genes (26): AHCTF1, LRRC14B, HRH3, LRRC14, FBXL14, CARM1, KMT2A, ZMYND8, CD86, CYP2W1, PRPF6, STAT3, LYST, SURF6, NFRKB, MIB2, AP3D1, FAU, PAPOLA, PEX11A, NUBP1, BAK1, FLI1, LMNA, PER3, ENTREP3

Column: pgen.1007087.s011.xlsx-GISTIC-Unnamed_37
Genes (25): NNMT, RCOR1, DCP1B, FEN1, STAT5A, TRAF2, IQGAP1, OR1C1, MED16, ZNF623, LMF2, CHRM3, AP2M1, L3MBTL1, DNAAF5, NCAM1, VAMP3, SLC37A4, BCKDHB, NES, ZNF266, ZNF732, PRPF6, NDUFB10, SS18L1

Column: pgen.1007087.s011.xlsx-GISTIC-Unnamed_38
Genes (27): KLHDC7B, PTP4A3, GRIA4, B4GALNT3, TP53TG5, HSPA1A, SS18L1, CLCN2, PPP1R13B, TSC1, FKBP2, STAT5B, TMED1, CR1, ZDHHC4, H6PD, NME3, NRGN, OR2M4, CALML6, MTG2, PMF1, CFB, PRC1, NNMT, SMCP, FSTL3

Column: pgen.1007087.s011.xlsx-GISTIC-Unnamed_39
Genes (26): CHST12, TTF1, ATAD3C, HSPA1B, PUF60, NRGN, OPCML, MEF2D, SLC35H1, CP, APC2, CR1L, PRDM1, MLX, GMEB2, KHDC4, ISG15, KIF26A, NME4, FTH1, APOBEC3D, GRIK4, OR2L2, CDC37, MTG2, SLC28A1

Column: pgen.1007087.s011.xlsx-GISTIC-Unnamed_40
Genes (24): NTHL1, GMEB2, APOBEC3H, GUCY1A2, DENND3, BMP5, PAFAH1B2, PLCH2, RADIL, ABCA7, GNG3, KANK2, THRA, MNDA, SYT11, EVL, HSPA1L, VAV2, CR2, ZNF592, SLCO4A1, LRTM2, IFT52, CPA3

Column: pgen.1007087.s011.xlsx-GISTIC-Unnamed_41
Genes (26): CSRP1, PAPOLB, OSER1, ZC3H3, OR2T1, SLCO4A1, NTN3, CEP104, APOBEC3A, CPB1, TSPAN16, GSTP1, H2AX, MTX1, NECTIN1, LTA, GSKIP, BMP6, BRD3, TTLL10, UQCR11, STMN3, TOP2A, SMG5, SV2B, POU2AF1

Column: pgen.1007087.s011.xlsx-GISTIC-Unnamed_42
Genes (26): RPS25, DNAJC7, OR1F1, OR7E24, PIGT, CPN2, AP3S2, KLHL21, CINP, NUP214, APOBEC3F, LTB, DST, CTSE, SBNO2, FAM20C, RUSC1, RTEL1, DESI2, MUC1, STMN3, ARC, SLC29A2, TMEM240, HMBS, PPP2R1B

Column: pgen.1007087.s011.xlsx-GISTIC-Unnamed_43
Genes (25): BPHL, ZNF334, SCCPDH, OR2C1, DNAJC4, TUBG1, LAMTOR2, BOP1, CD55, HSPA8, COL5A3, SEMA4B, MICB, RTEL1, ATG2B, LHX3, SLC35E2B, RBAK, NPR1, SOX18, ARHGAP45, PTS, TMEM52, SC5D, CRYGS

Column: pgen.1007087.s011.xlsx-GISTIC-Unnamed_44
Genes (24): SCN2B, UBE4B, AGRN, ZBTB7B, NECTIN1, SOX18, PDPK1, CIB1, GFI1B, TIMM13, RDH8, INCENP, HSPB2, CSTA, INTS15, NTRK1, KRT38, EIF2D, ARID4B, DBNDD2, SCRIB, YTHDF1, MSH5, BTN1A1

Column: pgen.1007087.s011.xlsx-GISTIC-Unnamed_45
Genes (26): KRT37, ZNF839, DGKG, YTHDF1, FBXL6, DAZAP1, MRPL4, SCN4B, METTL25B, MICALL2, FADS1, ABHD2, RDX, IL17REL, C1QTNF12, LIME1, UTS2, BYSL, HTR3A, KIF26B, ELF3, PKLR, NEU1, PKD1, SSNA1, SULF2

Column: pgen.1007087.s011.xlsx-GISTIC-Unnamed_46
Genes (26): RPS25, LIME1, FGF22, FBXL18, OPLAH, AKAP13, ECSIT, FADS3, RER1, DENND6B, PMM2, PRCC, DLG1, EDF1, DPM3, UCKL1, NFKBIL1, ELK4, HEATR1, C2, EPPIN, IL10RA, KRT36, BEGAIN, RNF223, ST3GAL4

Column: pgen.1007087.s011.xlsx-GISTIC-Unnamed_47
Genes (24): C4A, JPH2, HAP1, NOTCH4, SC5D, ZNF692, DVL3, PIM3, S1PR5, COMMD5, FUBP3, GID8, UCKL1, GON4L, IL18, CHSY1, EPHX1, RAB13, PPL, PARK7, LRP5, SORL1, SLC39A3, TTYH3

Column: pgen.1007087.s011.xlsx-GISTIC-Unnamed_48
Genes (25): EPRS1, ERO1B, SYNM, LSM7, ECT2, NR1D1, RIT1, GPATCH4, CIMAP1B, CLIC3, INF2, C4B, LTBP3, SCN2B, SRPRA, ZNF562, STT3A, RPL3L, PCMTD2, CPSF1, ACOT7, USP42, GID8, PBX2, SLC12A5

Column: pgen.1007087.s011.xlsx-GISTIC-Unnamed_49
Genes (26): CLSTN1, MEN1, PCMTD2, EHHADH, PREX1, ZFTRAF1, ESRRG, RPS27, FMN2, POU5F1, FBXL12, MBD3, RPS2, BCL11B, KCNJ1, GTF3C5, MRGBP, MSTO1, PSMG3, MED24, SEC11A, DDR1, SCN4B, ANKRD65, ST14, SYCE3

Column: pgen.1007087.s011.xlsx-GISTIC-Unnamed_50
Genes (23): KCNJ5, FH, SHFL, RUNX2, PCSK4, NCOA5, ZFYVE21, SRL, YY1AP1, ZNF695, SCGB2A1, VPS28, EIF4A2, PPP1R10, GTF3C4, SDHD, EIF1, ARFGAP1, CAMTA1, S100A1, TAGLN, MRGBP, CHLSN

Column: pgen.1007087.s011.xlsx-GISTIC-Unnamed_51
Genes (24): KCNK15, TECTA, ZP4, SORL1, VPS33B, VWA5A, ASH1L, ARFGAP1, RNF5, CAPN15, FMOD, ZNF823, HGH1, SCGB2A2, MED27, SLC2A4RG, ICMT, FAM174C, CCNC, P3H4, CARD11, S100A2, TMEM278, EIF4G1

Column: pgen.1007087.s011.xlsx-GISTIC-Unnamed_52
Genes (25): CCND3, LENEP, MRPL46, NR5A2, SKIC2, TFB2M, SSTR5, S100A3, MCAM, EPHB1, THY1, THEM6, FNDC10, TAGLN, SLC2A4RG, ANGPTL8, PLEKHJ1, ELMO2, WDR25, ZNF512B, MAP3K11, TNRC18, CASC3, CHD5, ADAMTSL2

Column: pgen.1007087.s011.xlsx-GISTIC-Unnamed_53
Genes (23): CDC5L, GALNT2, NOC2L, TCF19, KMT2A, SLC50A1, ZNF512B, EXOSC4, ELOB, NDUFV1, S100A4, COL20A1, UPK2, EPHB3, ZNF335, GREM2, AMN, TECTA, PPAN, PPP1R26, BTBD2, KCNH4, CDK11A

Column: pgen.1007087.s011.xlsx-GISTIC-Unnamed_54
Genes (25): PPP1R11, NDUFS8, SLCO3A1, GNG4, ZFAND2A, RGL3, KRT23, ZBTB16, RNF126, THY1, SLC35E2B, TFAP4, UBQLN4, MMP1, PCIF1, S100A5, LY6K, SMYD3, CDKN1A, ETV5, SLC17A9, COL20A1, SETD3, OR4F3, SEC16A

Column: pgen.1007087.s011.xlsx-GISTIC-Unnamed_55
Genes (23): COA8, NKIRAS2, LAMC3, MMP3, TPSAB1, GPR25, CDH22, SLC44A2, OVOL1, COX19, TNF, ZNF202, HDGFL3, SLC39A4, ARHGEF16, CDSN, UPK2, ZNF669, SPPL2B, RAB25, S100A6, CDH26, MECOM

Column: pgen.1007087.s011.xlsx-GISTIC-Unnamed_56
Genes (22): SSU72, BARX2, TUBB4B, SLC17A9, SLURP1, CGA, GUK1, S100A7, ZNF672, PC, FNDC11, NGRN, HHIPL1, FGF12, MMP7, TSC2, DOCK6, WDR18, ZBTB16, PSMC3IP, RHBG, SLC13A3

Column: pgen.1007087.s011.xlsx-GISTIC-Unnamed_57
Genes (23): RHCG, RAPGEFL1, PPDPF, GDAP1L1, WRAP73, S100A8, REXO1, PGA5, EXOC3L4, UBE2I, ZNF202, ZPR1, CLIC1, H3-3A, TNXB, ZNF317, UBAC1, MMP8, PBXIP1, SLC45A4, SH3BP5L, GATA2, GPR146

Column: pgen.1007087.s011.xlsx-GISTIC-Unnamed_58
Genes (22): AMZ1, UBL5, ZNF75A, FNDC11, PLPPR3, CLPS, WDR20, USP2, OR2G3, PLCB3, MMP10, GHSR, HCN3, ZNF250, KRT20, HLX, BIRC7, VARS1, S100A9, ZPR1, SLC45A1, OLFM1

Column: pgen.1007087.s011.xlsx-GISTIC-Unnamed_59
Genes (24): S100A12, TRIM26, PCSK7, DNAJC5, PLPPR2, HNRNPU, MMP12, TMEM184A, ZNF556, PPDPF, KLHL11, HAPLN2, ZNF174, PYCR3, SDF4, POLR2G, TTPAL, GOLGB1, USP2, AHNAK2, OR2G2, ZSCAN2, AGPAT2, CCR6

Column: pgen.1007087.s011.xlsx-GISTIC-Unnamed_60
Genes (24): S100A13, ERRFI1, POMT1, C8orf33, ABHD17A, CABLES2, BIRC7, FKBP10, GP5, MMP13, OR2C3, BCAN, ZNF200, KRI1, PRRC2A, HTR3B, CNR1, BRAT1, PCSK7, PPP1CA, PABPC1L, DET1, HSD11B1, TRMT61A

Column: pgen.1007087.s011.xlsx-GISTIC-Unnamed_61
Genes (24): MXRA8, ENTR1, SDK1, ZNF205, SEMA4A, ZGPAT, LYNX1, BAG6, DRC8, PPP2R5B, YIPF2, KLF16, DHX58, SHC1, TDRD9, UBE4A, LINS1, SLC2A10, COL9A1, HTR3B, DNAJC5, NCAM1, IL10, GP9

Column: pgen.1007087.s011.xlsx-GISTIC-Unnamed_62
Genes (23): ANKRD9, ZNF496, COL10A1, FANCI, FOXK1, NFRKB, ZW10, COASY, PTPRCAP, IRF6, EI24, NOXA1, MRPL24, ZNF213, CABLES2, HES2, GPANK1, ZNF426, TOX2, GSK3B, DOT1L, SPRR1A, HELZ2

Column: pgen.1007087.s011.xlsx-GISTIC-Unnamed_63
Genes (24): NNMT, UBE4A, USP7, GTF2E1, INTS11, COL11A2, FEZ1, SPRR1B, QTRT1, KISS1R, ZNF670, MCTP2, AK7, PAQR6, PYGM, ZGPAT, MMD2, SLC52A2, KRTAP1-3, ITPKB, DDX39B, BHLHE23, WDR5, SYS1

Column: pgen.1007087.s011.xlsx-GISTIC-Unnamed_64
Genes (24): KRTAP1-1, PLD4, C2CD2L, NPRL3, SPACA9, KCNH1, HELZ2, GSDMD, COL12A1, NLRP3, ANGPTL6, TRIM46, RAB3IL1, WFDC8, NPAT, ABHD16A, LMNB2, DAGLB, ARHGAP32, SELENOS, SPRR2A, GYG1, NKAIN4, C1orf159

Column: pgen.1007087.s011.xlsx-GISTIC-Unnamed_65
Genes (22): MAP4K2, ADAMTS13, SPRR2B, AURKAIP1, ELOF1, FLAD1, ADSS1, COX20, MESP1, AXIN1, C2CD2L, BHLHE23, NRGN, SNX21, KCNK1, RBM7, HCLS1, NELFE, CCZ1B, COL19A1, KRTAP9-9, ZNF696

Column: pgen.1007087.s011.xlsx-GISTIC-Unnamed_66
Genes (23): OR2M5, CACFD1, MRPL20, SLC25A29, KRTAP4-6, ISG20L2, COX7A2, ARHGAP39, LST1, GATA5, MPZL2, ZSWIM1, UNC45A, RBM7, KCNK2, RGS11, ZNF559, SLC29A4, RAD9A, OPCML, MIDN, HGD, NKAIN4

Column: pgen.1007087.s011.xlsx-GISTIC-Unnamed_67
Genes (23): ZNF34, ATAD3A, KISS1, OR2M3, DHX16, DEGS2, HYOU1, PLAAT4, SPRR2D, PAFAH1B2, TMEM79, ZBTB46, HRG, CACNA1H, RGMA, RSPH10B, SLC2A6, MPZL2, R3HDM4, KRTAP2-1, ATG4D, TP53RK, ATF6B

Column: pgen.1007087.s011.xlsx-GISTIC-Unnamed_68
Genes (22): RBM4, DNTTIP1, ATP5MG, BAIAP3, PANK4, MBD3L1, PGR, LAD1, SPRR2E, MAN1B1, ODAD4, TMEM259, HES1, MAPK14, SHARPIN, SAMD10, GATA5, PYGO2, WDR93, OR2T12, HYOU1, WHR1

Column: pgen.1007087.s011.xlsx-GISTIC-Unnamed_69
Genes (23): MEX3A, POU2AF1, REEP6, IER3, OR14C36, RHBDL1, ATP5MG, UNCX, TIMM29, EPPK1, CSNK2B, ABHD16B, TREH, LAMB3, SPRR2F, FITM2, IL1RAP, ZBTB46, DNAJC11, ADAMTSL3, KRTAP4-12, SETX, RELA

Column: pgen.1007087.s011.xlsx-GISTIC-Unnamed_70
Genes (21): SAMD10, KRTAP1-5, PPP2R1B, CLDN6, AJAP1, OR2T34, PMPCA, WFDC12, ALPK3, SCRT1, GLMP, ZNF700, PPT2, ADAMTS8, CEP164, LBR, DPF2, SPRR2G, IZUMO4, IL12A, CCN2

Column: pgen.1007087.s011.xlsx-GISTIC-Unnamed_71
Genes (23): ABHD16B, MAF1, RBBP8NL, SPRR3, TREH, SPATA25, KLHL25, PTS, ROM1, DCST2, KRTAP3-1, CTNNBIP1, CYP21A2, ZNF439, ITGB5, OR2T10, SCAMP4, CLDN9, LGALS8, MDC1, ELFN1, EXPH5, EXOSC2

Column: pgen.1007087.s011.xlsx-GISTIC-Unnamed_72
Genes (21): TSACC, PARP10, OR2T4, LSM14B, OCSTAMP, KNG1, NELFB, NECTIN1, PHLDB1, PKMYT1, GRID2IP, MARK1, ZNF561, AEN, KRTAP3-2, CEP164, SPTA1, TRIM10, ADAT3, SLC25A47, RPS6KB2

Column: pgen.1007087.s011.xlsx-GISTIC-Unnamed_73
Genes (22): KPNA1, SSR2, NSMF, SIPA1, IQGAP3, OLFM2, IGSF9B, CRTC3, FLOT1, WFDC3, PLEKHG5, CD46, LKAAEAR1, RBBP8NL, KRTAP9-2, RDX, ZNF554, OR2T11, TIGD5, DAXX, SIK2, PIGQ

Column: pgen.1007087.s011.xlsx-GISTIC-Unnamed_74
Genes (21): PHLDB1, LSM14B, CEP170B, DNAH8, DNAJA3, TTC23, MDM4, OR2B11, GRIN3B, KRTAP9-3, SLC3A2, LRRC47, MUC16, GPSM1, NAXE, KPNA4, THBS3, ARHGEF12, RIMS4, PPP1R16A, RPS25

Column: pgen.1007087.s011.xlsx-GISTIC-Unnamed_75
Genes (23): SPTBN2, NCAPD3, NEURL2, CCDC85C, C20orf204, SIK3, AGPAT1, ZNF57, MTR, LKAAEAR1, FDX2, SYNGR3, KRTAP9-8, DXO, WDR64, TPM3, LPP, ZNF251, PMS2, SC5D, HES4, DCST1, MRPS11

Column: pgen.1007087.s011.xlsx-GISTIC-Unnamed_76
Genes (21): JSRP1, TM4SF1, IL32, MYBPH, STX5, ASPG, DSP, PRDM16, KIFC2, GBGT1, LRRK1, ODAD3, VSIG2, KRTAP17-1, EDARADD, ZSWIM3, ARHGEF12, TTC24, SCN2B, CCT3, TSBP1

Column: pgen.1007087.s011.xlsx-GISTIC-Unnamed_77
Genes (19): C20orf204, WFDC10A, NHERF2, GHDC, KRTCAP2, MYOG, NMNAT1, SIK3, SCN4B, NAPRT, MBNL1, E2F3, DAP3, SLC35F3, MOB3A, BACE1, ZNF653, TM2D3, TM7SF2

Column: pgen.1007087.s011.xlsx-GISTIC-Unnamed_78
Genes (19): KRTAP4-4, TRIM29, SCGB1A1, VWA1, PPP1R12B, EHMT2, B3GALNT2, MCM2, RTL1, WDR73, ADAM15, EDN1, SEC14L5, RAVER1, MISP, VSIG2, WFDC6, SLC33A2, SDHD

Column: pgen.1007087.s011.xlsx-GISTIC-Unnamed_79
Genes (20): TNS4, RHPN1, RAB11FIP3, PLK5, MELTF, SH2D2A, OR7D4, EEF1A1, VEGFB, TICRR, BACE1, ST3GAL4, NEK2, TMEM179, NADK, R3HDML, RXFP4, TRIM31, CADM1, GCSAML

Column: pgen.1007087.s011.xlsx-GISTIC-Unnamed_80
Genes (19): ARHGEF2, SLN, TOP1MT, VHLL, RCCD1, C14orf180, GTSF1L, NRM, TRIM29, KRTAP9-4, MLF1, SERPINB1, OCM, NID1, MMEL1, BEST1, POU2F3, IFT140, OR7G1

Column: pgen.1007087.s011.xlsx-GISTIC-Unnamed_81
Genes (17): SLC29A1, WFDC5, CADM1, SF1, OR4F5, KRTAP4-1, OR1M1, ARRDC4, LYPD2, TELO2, C19orf25, AIM2, SORL1, MME, DDAH2, NVL, HINFP
